Paper: PMC3984280
Gene lists read by software from the paper's tables and supplementary files (Rummagene). Names were converted to human gene symbols, whatever the organism studied; row order is not kept.

Column: pone.0094899.s009.xlsx-SNP_in_F-box_genes-GENE; pone.0094899.s009.xlsx-SNP_number-Unnamed_0; pone.0094899.s009.xlsx-SNP_density-Unnamed_0
Caption: coding regions of human F-box genes, of which 391 mapped to predicted domain regions (**File S4**)  SNPs in F-box genes from the 1000 Genomes Project. (XLSX)  Click here for additional data file
Genes (68): BTRC, CCNF, ECT2L, FBH1, FBXL12, FBXL13, FBXL14, FBXL15, FBXL16, FBXL17, FBXL18, FBXL19, FBXL2, FBXL20, FBXL22, FBXL3, FBXL4, FBXL5, FBXL6, FBXL7, FBXL8, FBXO10, FBXO11, FBXO15, FBXO16, FBXO17, FBXO2, FBXO21, FBXO22, FBXO24, FBXO25, FBXO27, FBXO28, FBXO3, FBXO30, FBXO31, FBXO32, FBXO33, FBXO34, FBXO36, FBXO38, FBXO39, FBXO4, FBXO40, FBXO41, FBXO42, FBXO43, FBXO44, FBXO45, FBXO46, FBXO47, FBXO48, FBXO5, FBXO6, FBXO7, FBXO8, FBXO9, FBXW10, FBXW11, FBXW12, FBXW4, FBXW5, FBXW7, FBXW8, FBXW9, KDM2A, KDM2B, SKP2
